Source: Rummagene, which extracts columns of genes from supplementary tables. Genes are given as human symbols even where the study used another organism, and not in the table's order.

Genes (5): L1CAM, PROM1, OLIG2, CD44, ALDH1A3
Column: or-53-04-08881.nxml-Table_I-Surface_markers_of_GSCs

Paper: PMC11894601
